Paper: PMC6670237
Source: Rummagene, which extracts columns of genes from supplementary tables. Genes are given as human symbols even where the study used another organism, and not in the table's order.

Column: 13058_2019_1170_MOESM5_ESM.xlsx-MPADMBA_muts_in_COSMIC_genes-gene_human
Caption: genes to known amino acid changes in human cancers [38] (Table 2, Additional file **5**)  Driver gene mutations in MPA/DMBA-induced tumors observed in the COSMIC database. (XLSX 37 kb)
Genes (150): ABI1, ABL1, APC, ARID1B, ASPSCR1, ATM, ATP2B3, ATR, ATRX, AXIN1, BCL2, BCOR, BIRC3, BRCA1, BRCA2, BUB1B, CACNA1D, CARD11, CARS1, CBFA2T3, CCND3, CD79B, CDKN2A, CHEK2, CLP1, CREBBP, CRTC3, CTCF, CTNNB1, DDX10, DICER1, EBF1, ECT2L, EML4, EPS15, ERBB4, ERC1, ETV1, EXT1, EXT2, EZR, FANCG, FAT1, FAT4, FBXO11, FBXW7, FCGR2B, FGFR1, FGFR2, FGFR3, FLCN, FOXL2, GNA11, GNAS, GOLGA5, GOPC, GPC3, HERPUD1, HLA-A, HRAS, HSP90AA1, IL2, IL6ST, IRF4, JAK3, KAT6A, KDM5A, KDM6A, KDR, KIF5B, KMT2A, KMT2C, KMT2D, KRAS, LRIG3, LZTR1, MAP3K13, MDM4, MED12, MLLT10, MTOR, MUTYH, MYH11, MYH9, MYO5A, NACA, NCKIPSD, NCOA4, NCOR2, NF1, NFIB, NIN, NOTCH2, NRAS, NSD2, NSD3, NT5C2, NUMA1, NUP214, NUP98, PAX7, PDE4DIP, PDGFB, PDGFRA, PIK3CA, PLCG1, PML, PMS1, PPARG, PPFIBP1, PPP6C, PRDM16, PRKACA, PTEN, PTPN11, PTPN13, PTPRB, PTPRC, PTPRK, RAD21, RALGDS, RB1, RECQL4, ROS1, RSPO2, SETBP1, SETD2, SLC34A2, SMARCA4, SMARCD1, SMO, SOX2, SPEN, STAG2, TBX3, TCF7L2, TENT5C, TERT, TP53, TRIP11, TSC1, TSHR, USP8, WAS, WWTR1, XPO1, ZBTB16, ZFHX3, ZNF384, ZNF521

Column: 13058_2019_1170_MOESM6_ESM.xlsx-Top_100_mutated_genes_TCGA_BRCA-Gene
Caption: mutational profiles of human breast cancer [44] and MPA/DMBA-induced tumors (Fig. 2c, Additional file **6**)  Comparative mutation rates in MPA/DMBA-induced tumors and human breast tumors in the TCGA cohort. (XLSX 27 kb)
Genes (98): AFDN, AFF2, AHNAK2, AK9, AKAP9, AKT1, ANKRD12, APC, APOBR, ARHGAP35, ARID1A, ARID1B, ASXL2, ASXL3, ATM, ATN1, ATRX, BCL6B, BLTP1, BRCA1, BRCA2, CAD, CBFB, CDH1, CDK12, CFAP47, CHD4, CREBBP, CTCF, DENND4B, DMD, ERBB2, ERBB3, FAT1, FAT3, FAT4, FLG, FOXA1, GATA3, GOLGA6L2, GRIN2A, HLA-DRB1, HRNR, ICE1, KAT6B, KCNN3, KDM6A, KIAA1210, KMT2B, KMT2C, KMT2D, LRP1B, MAP2K4, MAP3K1, MAP3K4, MED12, MEF2A, MGA, MROH2B, MTOR, MUC12, MUC4, MYH7, MYH9, NBL1, NCOA3, NCOR1, NCOR2, NF1, NOTCH2, OBSCN, PCLO, PIK3CA, PIWIL1, PLEC, PRKDC, PTEN, PTPRD, RB1, RELN, RNF213, RPGR, RUNX1, SCN10A, SETD2, SF3B1, SPEN, SPHKAP, SPTA1, SYNE1, TAF1L, TBX3, TCHH, TP53, TPR, USP9X, ZFHX3, ZNF384

Column: 13058_2019_1170_MOESM6_ESM.xlsx-COSMIC_genes_mutated_in_MPADMBA-Gene
Genes (158): ABI1, ABL1, APC, ARHGEF12, ARID1B, ASPSCR1, ATM, ATP2B3, ATR, ATRX, AXIN1, BCL2, BCOR, BIRC3, BRCA1, BRCA2, BUB1B, CACNA1D, CARD11, CARS1, CBFA2T3, CCND3, CD79B, CDKN2A, CHEK2, CLP1, CREBBP, CRTC3, CTCF, CTNNB1, DDX10, DICER1, DNM2, EBF1, ECT2L, EML4, EPS15, ERBB4, ERC1, ETV1, EXT1, EXT2, EZR, FANCG, FAT1, FAT4, FBXO11, FBXW7, FCGR2B, FGFR1, FGFR2, FGFR3, FLCN, FNBP1, FOXL2, FUBP1, GNA11, GNAS, GOLGA5, GOPC, GPC3, HERPUD1, HLA-A, HRAS, IL2, IL6ST, IRF4, JAK3, KAT6A, KDM5A, KDM6A, KDR, KIF5B, KMT2A, KMT2C, KMT2D, KRAS, LRIG3, LZTR1, MAP3K13, MDM4, MED12, MLLT10, MTOR, MUTYH, MYH11, MYH9, MYO5A, NACA, NCKIPSD, NCOA4, NCOR2, NF1, NFIB, NIN, NOTCH2, NRAS, NSD2, NSD3, NT5C2, NTRK3, NUMA1, NUP214, NUP98, PAX7, PDE4DIP, PDGFB, PDGFRA, PIK3CA, PLCG1, PML, PMS1, PPARG, PPFIBP1, PPP6C, PRDM16, PRKACA, PTEN, PTPN11, PTPN13, PTPRB, PTPRC, PTPRK, RAD21, RALGDS, RB1, RECQL4, RNF213, ROS1, RSPO2, SETBP1, SETD2, SLC34A2, SMARCA4, SMARCD1, SMO, SOX2, SPEN, STAG2, STIL, TBX3, TCF7L2, TENT5C, TERT, TGFBR2, TP53, TRIP11, TSC1, TSHR, USP8, WAS, WWTR1, XPO1, ZBTB16, ZFHX3, ZNF384, ZNF521, ZRSR2
